Paper: PMC8353921 (part 2 of 2)
Gene lists read by software from the paper's tables and supplementary files (Rummagene). Names were converted to human gene symbols, whatever the organism studied; row order is not kept.

Column: CAS-112-3349-s002.xlsx-Table_S4-Unnamed_1
Caption: was normalized to that of GAPDH. The primer sequences are presented in the Table **S1**  Table S1‐S6  Click here for additional data file
Genes (916): SLK, ZBTB39, RHBDD2, EXPH5, TLE2, OMA1, DNAJC15, ZNF513, IGFBP2, SPTBN2, DHRSX, CCDC125, WDR19, FOS, PSD4, FAM171A1, NOXA1, BORCS5, CDKN2C, SMIM11, CERS6, CENPU, NME3, KIAA0232, PTPRJ, PITX1, RINT1, HES6, RGPD5, UBXN8, MMP28, PIK3AP1, PWWP2B, PINX1, KITLG, ERBB3, USP43, VTI1A, NNT, RREB1, AGMAT, AKAP9, BTG2, MELTF, FZD5, SLC22A23, MIGA1, KDM4C, PIGG, TM7SF3, GATA6, SLFN5, TEAD2, AP4M1, SPRY4, TPM4, LMCD1, ZFYVE19, FAAH, PRR22, ZNF230, PCGF3, DENND4C, PTPN6, ZNF860, CREBBP, AMER1, RBM47, PLA2G4B, PTAR1, ATP2C2, EPHX2, DYRK4, MID1IP1, KLF13, ATOSA, SHANK2, ARL3, SYCE2, PEX11B, TRIM13, ATAD5, GPCPD1, RPGR, PDE6D, PIP4K2A, IVNS1ABP, NT5DC1, KIAA0040, ARFIP1, SOS1, FAM114A2, SH3PXD2B, SMAD6, TOR3A, SEL1L3, USP46, HEMK2, PVRIG, EDN1, LRBA, PPP1R2, SLC7A11, MAP3K4, MYL5, LMTK2, SGPL1, SORBS2, CTBS, SOX4, SGSM3, TMEM168, SLC44A3, DNMT3B, ZNF503, TMC5, LZTS2, XKR8, GRK5, ZNF200, GAA, SSBP3, GDF11, CBX4, EGLN3, CYP2S1, ARHGEF19, CYP4F12, SAXO6, SH3RF1, BMI1, ZBED6, FAM53B, MPND, EIF4EBP2, ELMO3, CTU2, PRAG1, PSMB9, BDH2, TNFRSF1A, ASMTL, FILIP1L, FRMD5, AMACR, LTBP1, DPYSL2, AHCYL2, USP54, NEIL2, TMSB15B, EPB41L4B, MORC4, PRR12, TNRC18, FBXL14, MINPP1, USP27X, TMEM98, TNFRSF10D, SEMA4C, EFNB1, HOMEZ, ZNF704, NCOA2, CXCL1, CMTM8, ZCCHC2, ZNF446, INAFM1, MYORG, PTGER4, ARL8A, SH3D19, LYPD1, ABRAXAS1, ADGRG1, ZNF223, NAA60, ZNF45, FCSK, DPY19L3, WNT3, TMEM231, FGFRL1, ZRANB1, AP1S1, ZNF404, ZFYVE9, MDK, LIPH, ZNF721, TM4SF1, PLXNA2, IRF2BPL, OSBPL10, TST, TSC22D4, RELL1, PHYH, LRRC23, TET2, HAPLN3, FCHO2, ETFDH, GLIPR1, WDR11, CCNE2, BICDL1, SREBF1, ZNF8, FAM135A, CCDC68, HMOX1, LRCH1, TYW1B, PPM1H, PRKCE, LIMK2, TMEM45B, TMC7, PPP2R5A, PEX2, TMC6, ALDH3A2, SYNE2, IFT27, PLAAT2, AADAT, LRRC45, MYEOV, TMTC4, CDC42EP4, IFT88, GTF2A1, PRR7, FOXQ1, PXYLP1, MAP3K5, CDK18, KLHL9, VSIG10L, CPD, TMEM135, MEGF9, AP4E1, TMEM143, ARL5B, PPP2R5B, FKBP11, PLLP, TACC2, ZKSCAN5, ZNF253, PDIA5, ZBTB24, ZNF107, HLCS, GTF2IRD1, CHPF, SBK1, DGKQ, BPGM, SPA17, PTP4A1, DTWD1, EHF, GRHL1, ZNF776, ATF5, PLOD3, LTBP4, GAK, FOCAD, PI4K2B, FOXP1, ZFP36, MINDY1, ELF3, THNSL1, SH3BGRL2, LRP5, CILK1, COX18, VAMP1, DDAH1, TSLIG3C, DTX2, ZNF548, ZNF222, CAPN8, IFNAR2, CEMIP2, PPFIA3, HOXC9, CEACAM1, RBFA, FOXP4, PER3, DDB2, EPHB2, FDXACB1, UGT8, CLIP2, GTF2I, HDAC9, HPS3, SLC35B4, MARVELD2, PTS, PIK3R3, DOT1L, TENT5A, ZNF184, MFHAS1, CMBL, CA2, ATP23, ARID5A, ABHD14A, GMIP, KRT6A, SEMA3C, NFIX, PHC1, FZD1, IQCE, CNDP2, DOK4, BHLHE40, CORO2A, UTP20, HACE1, BCL2L11, TMEM128, ZNF174, RRM2B, ZNF544, PTPN3, CLCN5, CCDC106, ACOX3, HR, JAG1, ZNF219, BDP1, KRT6C, HSPA2, DUSP18, TMCO4, SLC37A1, PASK, ENTPD1, STK11IP, PSD3, ANO8, ABHD6, ATP9A, ALDH4A1, DMPK, ZNF507, TBC1D12, ULBP3, CCN2, GMPR, SLC35G1, ACSL1, STK17B, WDR76, ZNF616, PITPNM3, SLC12A9, ZNF69, BRWD3, MAPK6, CASP7, PEX7, MGST2, PAK1, MAML2, TANC1, TC2N, NUDT4, IFITM10, GNAZ, SLC67A2, CTSV, MTHFR, FXYD3, SEMA3F, E2F2, KREMEN1, ZBTB42, AGA, ZNF280D, MAP3K10, FOXJ2, USP38, SLC4A2, PLEKHA5, TBC1D2B, PGBD2, FABP5, TNFSF13, KDM5A, TTI2, INSIG2, TLN2, CDK6, GNS, ERV3-1, ACTR3B, CLDN23, KAT2B, AGFG1, NBEAL2, TRIM4, LGALSL, CTSC, MIS18A, ETFB, HIPK2, USP18, KRTCAP3, ENTPD7, PAFAH2, STBD1, CBLC, ARL15, SLC43A2, PSTK, SPPL2B, MDM2, ZNF277, LRRCC1, SIX5, CNPY4, TLE3, ZBTB45, TRIB1, REV3L, CXCL5, BCDIN3D, PELI1, TYRO3, CELSR2, UBTD1, SYTL2, SSX2IP, PLEKHJ1, NUDT4B, MMP14, ACVR1B, GLUL, ZNF614, RARG, ZSCAN32, GSAP, NHLRC2, PAXIP1, FBP1, GCC2, ATN1, AGPAT5, STX3, ST3GAL2, TNFRSF10A, CKAP4, CST2, CREB3L1, SLC25A40, SPRN, KREMEN2, RAB11FIP4, ANO1, RCAN1, ACSS1, CLCN4, UBXN2B, GALNT6, GALNT4, EPHB4, LMO7, TMEM140, CBX6, ABCC3, PIK3C2B, POR, GJB2, ERF, BARD1, OVOL2, NME1-NME2, APOC1, CLDN12, GRAMD1A, CST1, LMF1, CTSB, PIK3R1, GMDS, CASD1, MYADM, TRPM4, UBR7, ARSB, LRWD1, SQOR, ANKEF1, FAM114A1, SLC25A29, SLC35C1, RPS27L, FAM133B, VPS53, PPIP5K1, LRRC20, SETMAR, CYB5A, PSMB10, CAT, FOXC1, CRELD1, PANK1, NECTIN3, TMEM144, MSX2, ZNF225, BAMBI, DUSP6, P2RY11, SUSD1, STK39, IL1R2, ARHGEF3, CXCL2, PRR19, KMT2E, MARCKSL1, TCF7, MAPKBP1, PIWIL4, KDM6B, APAF1, HMBOX1, IRAK4, SCAMP5, PTGR3, DOP1A, RALGAPA2, PCBD1, TTC12, GOLT1A, MFSD6, DUSP8, P4HTM, ETNK1, MEX3D, KCNQ1, GPR157, ZNF28, ENDOV, ESAM, HDAC4, PCSK6, FDXR, IFNGR2, KIF13B, OAS1, PLS1, CEP41, ZNF524, STEAP1, LFNG, SLAIN1, SLC11A2, LGR4, STK36, ZDHHC11, TFF1, NAA38, SNX16, N4BP2, TTL, MAP3K8, STK16, HPS1, ZNF527, SESN2, HSBP1L1, PPFIBP1, PTPN21, POLH, ARHGEF10L, LPCAT3, MIPEP, WIPI1, PDE7A, STIM2, ZNF485, TRAF5, STOX1, ZNF615, CTDP1, MECOM, CAMK2D, ACADS, NDRG2, TTC33, SLC12A2, SMYD4, GSR, ABHD2, BICDL2, SLFN11, AHR, SLC9A1, TNKS, NECTIN1, ARHGAP33, CYP4V2, SNTB1, TNFRSF19, KCTD15, LYRM1, WDR91, PCYOX1L, HSPA4L, ZNF888, SESN1, WDR90, SIAE, MARCHF8, GATA4, DCLRE1A, STXBP6, NECAP1, PHTF2, BCL3, INPP5F, MYO10, STEAP3, SECISBP2, FYRD1, PLEKHH1, STN1, ZKSCAN1, MFGE8, RNASE4, CAMK1, MCPH1, NACC2, TRMT10A, ACOT11, FLYWCH1, UIMC1, CYP4F3, EMILIN2, ADNP2, LRRC37B, BBC3, ADCY6, S100P, DCK, NAPEPLD, GSTO2, CRADD, TJP3, CTBP1, ATP1B1, CNNM3, PABIR1, LGALS9, ZNF195, ACBD5, RASEF, SYTL1, FGFR4, SLC2A3, SH3BP5, LIMS3, CRYL1, MBD6, ZNF155, PARP16, SPRED1, CDKN1A, FIG4, ALKBH4, LRP6, ZNF584, KCNN4, MYO1B, TRIM47, TBC1D8, CDH24, GPR161, IRS1, POM121, TYW1, ZNRF3, SLC38A1, METTL21A, VIM, PLB1, POFUT3, BLOC1S6, CNNM2, ARHGAP32, NPAS2, CPT1A, SLF1, CDC7, BATF, ABLIM1, RERE, TNFRSF14, GEMIN8, TMEM53, HSD11B2, IL17RB, TMEM8B, GGH, CEMIP, CHDH, CARD6, MMP24, HPSE, SCAF11, IMPA2, RHBDD1, TMEM86B, MGAT5, CTSE, ETV6, PLPP2, ALG9, ARL5A, CCPG1, LRRC8B, INSR, DOP1B, TMED8, PHACTR2, GXYLT1, MTAP, FAM117B, CBX2, CENPP, RAB20, FBLIM1, ENHO, IFT38, MANSC1, MNS1, RTN4IP1, ERCC5, ZNF324, SLC66A2, UFL1, UGDH, SORL1, GPD2, MIER2, UBD, WFS1, PPM1D, SUSD4, KANK1, PRKX, TSPAN15, B3GNT5, MICAL1, TBC1D1, SIM2, PPFIBP2, PPP2R1B, RAP1GAP, YBEY, DNAL4, MAN2B2, PRKCA, ZNF385A, MANEA, CNOT6L, HHEX, TMEM62, RBPMS, NPEPL1, LARGE2, CD74, HSD17B1, ZNF708, DIPK1A, TBC1D16, CD82, TAF7, E2F7, LMBR1L, BCL7A, SLC9A2, ARHGAP18, NDUFC2-KCTD14, DRAM1, MICA, RAB3IP, ZNF607, MAGI1, CCNT1, NRARP, TCF7L2, SOCS2, ZNF397, MBOAT1, FBXL15, SCARB2, MOCOS, CENPV, CXCL8, MED18, TK2, POLI, TSNARE1, TPPP, FHDC1, MTARC1, SMAGP, TRAK1, FA2H, DENND11, GET1, IQSEC2, SLC12A7, TTYH3, FAT1, MEIS2, PCM1, GTF3C6, SLC27A5, TMEM44, ARHGEF40, VGLL4, LPCAT4, NOTCH1, STX8, RCBTB1, RALGPS1, ZMIZ1, LNPEP, MBP, HAGHL, ZNF30, TNFRSF10B, ZSCAN5A, BCL9, PTEN, SAT1, IFT22, DNAL1, ARHGAP12, SPATS2, SFXN2, SPINK4, DGAT2, ARRB2, ATP7B, SUOX, TBX3, SEC14L2, ARID3A, ZNF703, JMJD7, DLG3, ASRGL1, EXOC6, EPB41, CHAF1B, CCNJ, UCP2, GCAT, SHLD2, KRT15, PSMD9, USP6NL, SLC35D1, SPATA13, CCDC88C, FRAT2, PLA2G4A, BCOR, HES1, NUCB1, TCN2, TSPO, NIPAL2, ARHGAP19, ANXA10, SH3BP1, PER2, HPDL, DMTN, BACE2, PYROXD2, MON2, MOB3A, MTMR10, CDK19, PHIP, NRGN, DNA2, POM121C, STK38L, KDELR3, RABGAP1L, CXCR4, ETV5

Column: CAS-112-3349-s002.xlsx-Table_S4-Unnamed_2
Caption: was normalized to that of GAPDH. The primer sequences are presented in the Table **S1**  Table S1‐S6  Click here for additional data file
Genes (816): FLVCR1, PITPNC1, ACAD10, PDIA5, TENT5A, ALKBH4, SLC12A8, CABLES1, HPS3, LAMP3, CELSR2, TM7SF2, TMEM52, TRIM7, CHDH, SLC22A23, MOB3A, NHLRC2, MTHFR, ADAT3, PPFIBP2, EPHX2, ACADSB, PCGF3, GPSM2, SH3PXD2B, SCARA3, TLE3, PRR7, ZNF69, RAB3D, PEX1, DCLRE1A, SORL1, SULT1A4, FAM171A1, ELMO3, DUS4L, SH3BP1, PHETA1, SNAI1, MEX3D, LRRC26, RASL11A, PWWP2B, PPP1R12B, LRP6, RAB27A, RAP1GAP, PLPP1, NRGN, STK11IP, PSD3, MARCKSL1, SORBS2, PCDHB5, TDRD3, PYROXD1, RINT1, MID1IP1, ZNF524, SLC35D1, ERI1, PPFIBP1, PLEKHJ1, CA2, LGALS9, TYRO3, FAM114A1, LYPD6, ABCB6, ACADS, FAM86B1, UCP2, APOC1, RBFA, ARHGEF16, NUDT19, DGKQ, AP4M1, BAMBI, TK2, NFIX, BORCS5, SYTL2, SPSB2, CSAD, SESN2, ESAM, USP13, SCD, PCSK9, SPPL2B, POFUT3, CENPV, PLLP, ITPR2, PLEKHA1, ZNF513, TNKS, MPND, DBNDD1, FAT1, OSBPL7, TESK2, AHCYL2, ALPK1, LRRCC1, LMBR1L, SPINK4, SPOPL, ACTR3B, DFFB, TTYH3, MAP3K6, KLHL9, PLS1, TRIM4, ENPP4, USP46, SGSM3, PPP3CC, GRK5, CAPN5, PARP10, ENGASE, SLC71A1, ZCCHC14, PINX1, TTC12, CCNO, HEMK2, KANK1, BCDIN3D, RAB11FIP4, TREX1, SIAE, STEAP3, B3GNT5, PITX1, FZD1, MGST2, S100P, FOXO4, TMEM53, SLC16A13, ATP23, ABHD3, PNPLA8, INSIG1, KREMEN1, STIM2, SPTBN2, TPRG1L, PPP1R16A, TCF7, ETV5, HDAC5, SMARCA2, SMAGP, SGCB, NBL1, PELI1, NUDT6, LIPT2, SMAD6, TTI2, GATA4, LFNG, COMTD1, CRIP1, ZSCAN32, UIMC1, ACSM3, HPDL, PSMB9, ZMIZ1, LRRC8B, ABLIM1, MVD, ALDH18A1, PDP2, SAMD12, ARHGEF9, WDR19, CERS6, CHD7, APOBEC3F, BIVM-ERCC5, PLCB3, RHBDD1, ATN1, GTF2H2C, TJP3, ERMP1, ETFRF1, FOXP4, EFNB1, ATF3, LZTS2, MAP2K6, LTBP4, DNAJC1, VSIG10, BMI1, GDPD5, ME3, CRADD, KLF13, TPPP, COMMD3, METTL15, CBX6, NAA60, NECTIN3, GABPB2, ASNS, PCMTD1, GJB2, AKR1C2, ACOX3, SPHK1, NMT2, AGPAT5, TCF7L2, AQP3, CCDC88A, TCF12, ORC1, TOR3A, CDC42EP4, SRD5A3, KRTCAP3, GPR161, FOXN3, DHFR2, UAP1L1, MTAP, COMMD8, MSRB2, DPCD, PLEKHH3, MUC1, VAMP1, NSUN4, NDRG2, CBX4, ENTPD1, SLC35D2, DOCK6, RASEF, HR, KYAT3, TNNC1, PTAR1, HDHD3, TMX4, DIPK1A, PIGG, R3HDM1, HSD11B2, PDZD8, NPR2, STEAP1, ARL3, SESN1, MBOAT1, CCNJ, TNFSF13, MTFR1, TRAF5, CAMK1, USP18, TFF1, GPCPD1, LYRM1, MED30, TMCO4, RUFY3, B3GAT3, PABIR1, NPHP4, RRM2B, SFXN2, MSX2, SPTLC3, PBX1, NDUFAF4, SAT1, FOCAD, REEP6, NICN1, DPY19L3, RERE, NDUFC2-KCTD14, HMBOX1, ABHD6, FXYD3, LIMK2, AKR1C1, TATDN3, SH3D19, ABRAXAS1, CRACR2B, IL17RB, ZNF721, SEL1L3, MECOM, MTMR10, ARL15, ARMC10, GDF11, DHRS3, TRAF3IP2, TMT1B, PLEKHG6, PSMD9, CASTOR1, CNPY4, COX18, AP4B1, KCTD15, INPP5J, GNPDA2, GCNT1, HTRA1, MORC4, SNX16, MANSC1, B9D1, CMTM8, IGFBP2, CD74, SREBF1, PTGR3, HYAL3, TRMT10A, AADAT, FAM135A, HLA-DRB1, HPSE, MINDY1, CEP41, DOK4, GLI4, GIGYF1, FBP1, PTS, TMEM44, GATA6, ZNF789, PSAT1, ZNF346, BCL9, MDK, IFI27, STXBP6, ZFAND2B, DNAL4, SPATA2L, TSPAN15, CLCC1, ZBTB42, ADCY7, CASP7, POR, ID3, FOXQ1, SLC45A4, LHPP, CXCL5, SCAMP5, SLC9A2, PPP2R5B, SMARCD3, TMEM135, KAT6A, TLN2, GALK2, SLC44A3, SCLY, LMCD1, TMEM45B, DPH6, SLC27A5, ASPHD1, TGDS, TNNT1, SACK1F, SUSD4, EXTL2, MAP4K2, LARGE2, RHOV, ADAT2, IGFBPL1, FABP5, PSCA, MYL5, GTF2IRD1, HES1, CDK18, IMPA2, PAK1, SSBP3, ZRANB3, SAMD8, DEPDC5, MCEE, ERCC5, SLC25A4, VGLL4, TFF2, UBTD1, RFK, ZHX2, NIPSNAP3A, HSPA2, GALNT6, CORO2A, RELL1, AGA, ARHGEF40, IRAK4, E2F2, SH3BGRL2, CEMIP2, TBC1D12, PRKX, CARD6, TLE2, SLC11A2, CENPU, SPIRE2, HSPB1, NAAA, EPB41, MMP1, DOT1L, FKBP1B, IFT22, CLDN12, ACVR2A, PAN2, LYPLAL1, H3C6, GANC, RALGAPA2, ATP9A, NPL, PDE4A, WARS2, CTXN1, EPHB2, ENTPD5, RARG, CTU2, KDELR3, SLC7A11, NIPAL2, ZNF584, TC2N, SECISBP2, FAM89A, CTSB, CHPT1, ANO1, SLC29A2, REPS2, RBPMS, FZD5, HES6, SYNE2, GRB14, TMC5, FRMD5, UPRT, FAM131A, SERPINB1, SLC12A2, APOO, ALDH2, MBD6, SLAIN1, SH2D2A, ARHGEF19, CNNM2, CEACAM1, EHHADH, PHF21A, AMPD2, DRAM2, MCPH1, CST1, SLC38A1, TST, KCNQ1, PIBF1, RAVER2, KMT2E, MUTYH, PAFAH2, ARSB, TRPM4, RETREG1, BIVM, CDT1, OSGIN1, ALG14, METTL21A, NAPEPLD, CTBP1, ARHGAP19, GALNT4, GSDMB, THNSL1, LRIG3, MTARC1, PCYOX1L, MARVELD2, CPT1A, NAA38, CDKN2C, MICALL2, RILP, PCCA, MBP, STK16, SDHAF3, TBL1X, FA2H, LPCAT4, SFT2D3, PLXNA2, LTBP1, IFT74, HAGHL, FBXL14, AMMECR1, PIK3R1, STAT6, RCAN1, KREMEN2, CYP4F12, GAA, CXCR4, SIDT2, MEF2B, NME3, CES2, TACC2, MFHAS1, FBRSL1, COQ3, ROR1, MOV10, ZNF503, USP27X, CDC42EP1, CBX2, NSMCE4A, KDM4C, SOWAHB, LIPT1, EPB41L5, ETFDH, IL1RN, ACBD5, HOMEZ, GLYCTK, PSTK, GOLT1A, KIF16B, NPEPL1, ACSL1, ELF3, DYRK4, ABCC4, ZNF276, CCDC88C, AQP11, SYTL1, PHGDH, FUT4, SLC33A2, DCUN1D4, PIK3C2B, PLA2G4B, ALDH3A2, BRWD3, ZNF277, LIMS3, CYP2S1, MEGF9, SUOX, PCK2, MON1A, BBC3, GEMIN8, EPPK1, CTSC, PPFIA3, ENDOV, FKBP5, PDE6D, CAT, PSKH1, CILK1, ABHD11, FCSK, ZNF703, ZDHHC11, AGMAT, SLC37A1, TMEM175, FOS, SLC9A1, TRIB1, FDFT1, ANKRD18A, LMF2, MICAL1, TMEM218, ANXA10, CLU, ATP8A1, ADCK1, GSTM1, CRYL1, GCAT, ZCCHC24, PSD4, TANGO6, GPT2, PEX11B, NBEAL2, MYO10, STK38L, FAM114A2, FGFR4, TBC1D4, ARL6, CYB5A, TMEM144, GPD2, NOXA1, STK17B, EML3, XKR8, FBXO6, PRR14, FBXL15, TIGD1, DOC2A, SLC66A2, ETV6, ATE1, TYW1, RPGR, UGDH, HDAC4, PXYLP1, BACE2, AMER1, PROCR, SLC67A2, MOCOS, RBM47, CBY1, TBX3, SETMAR, PPP2R1B, RHBDD2, PIP4K2A, AGL, PIK3R3, NXPH4, RAP2A, CPD, ANO8, FOXP1, GSTO2, SULT1A3, BACE1, FGFRL1, SLC43A2, PLOD3, ABCC3, IL1R2, ZNF839, NEIL2, OMA1, TSPO, FKBP11, MPST, NFKBIZ, HSPA4L, CREB3L1, LIPH, RNF166, GSR, PEX2, ARID5A, CTSS, ALDOC, ETNK1, ACSS1, GMPR, FAM117B, ARL8A, PECR, CYP51A1, S100A14, HLA-DRA, ZRANB1, SLC12A9, REV3L, STK39, LRP5, ATP10D, LRWD1, RNASE4, FXN, ADGRG1, HS2ST1, EPHB4, PI4K2B, H2AC20, LMO7, RAC2, IKZF5, AKR7L, YBEY, GLUL, CLCN2, ULBP3, ADGRL1, PCBD1, TMED8, AMACR, PVRIG, UBXN2B, BTG2, FDX1, TMTC4, EXPH5, CLIP2, IQCE, CDC42BPG, TMEM98, RAB24, CAMK2D, CCDC125, KAT6B, SLC27A1, PRELID3A, PPP2R5A, ZSCAN5A, VIPR1, ZNF32, AKR1C3, PLPP2, RAMP1, CREB3L4, SNTB1, TSNARE1, GPR157, CAPN8, IFT38, MMAB, NECAP1, WASHC5, TNFRSF14, GSAP, SGK3, FILIP1L, SLFN5, OAS1, DIS3L2, DENND4C, PAQR4, DGAT2, FAM156B, CST2, HPS1, RHPN1, ZNF250, ZNF883, ENHO, ARRB2, FAM53B, CTSE, PDSS2, NRBP2, RTN4IP1, TRIM45, ERICH1, CTBS, BDH2, EGLN3, OAT, MAP3K5, TRIP6, FRAT2, TMEM168, GPR180, HCFC2, EPB41L4B, SEMA3F, HMOX1, PLA2G4A, PSMB10, PANK1, ESRRA, IFT27, SOX4

Column: CAS-112-3349-s002.xlsx-Table_S6-Supplementary_Table_S6_Gene_list_for_GSEA_analysis_comparing_MKN7_EB_treated_with_shEHF_to_shCTRL
Caption: was normalized to that of GAPDH. The primer sequences are presented in the Table **S1**  Table S1‐S6  Click here for additional data file
Genes (1377): SH3BGRL2, IMPA2, F3, EPB41L1, DNAAF9, NPAS2, ASCC2, COMMD7, SIK2, BASP1, KRR1, FOXK1, DGCR6, CHMP4B, USP38, GSDMC, MDM4, MCM9, HRH1, SCAP, SCAF8, FNIP2, BMP6, UBLCP1, RNF43, GNS, PAWR, SGSM3, SEC22B, SLC37A1, RAI14, TOB1, ZNF609, ZFP36L1, OSGIN2, GPT2, PTPRK, RAD23B, CENPO, SLC38A9, PHF20L1, RASGEF1A, PAFAH1B1, ANKS1A, LIPC, CHST4, STK17A, MARK2, LCP1, RBM26, ACSL3, TPBG, POMT2, PPP2R5E, FGFBP3, CLDN1, EFHC1, TLCD5, CEMIP2, ITCH, BUB1B, NHSL3, VPS41, C2, IPO5, ACSL1, ERN1, ZNF92, ABHD2, TBL1X, ATP2B1, TMEM177, HLA-C, AKR1E2, PPA1, SLFN5, GPAM, RPL38, HDIP1, RALGPS1, PHACTR2, F2RL1, KLF7, PLXNA1, TAB3, FRMD5, ACTBL2, PDE6D, EVI2A, TENT4B, KIAA0040, LRMDA, NHSL1, MKS1, CDK14, DNMBP, FAM8A1, ZNF217, TGFBR3, RGMA, PHRF1, CSGALNACT1, LRRC1, NBPF3, CHST15, EDNRB, ERI1, FNDC3B, RNF130, FBXO32, LYRM1, ARHGAP27, CAPZB, GLRX2, TBL1XR1, WEE1, CBFB, SDCBP, NDC80, PMAIP1, KIF21B, GSR, SUSD4, E2F3, CSTPP1, PAPSS1, ZNF746, RPRD1B, ANKRD50, ATP2A2, KLHL3, ACOX3, EIF3M, NPTN, FBXO5, P2RX4, STEAP3, FBXL17, TCF4, TPST1, SUMO2, ADAM19, RASA3, EXO1, ZNF451, MINDY4, ALG9, TBC1D1, ETV3, TACC2, SLTM, AFDN, JAK1, RALB, PLXNA2, CSNK1A1, ADCY3, RPL37A, ZNF706, USP13, KAT6B, GAB2, PDP1, FAM169A, ANTXR1, HLA-DQA1, NDUFA12, ATP2C2, GCLM, STOM, OAT, TMEM106C, PREX1, IL15, CAB39, TLR6, TEP1, NOTCH1, C11orf71, MYCBP2, CGN, TPCN1, DGKI, STK3, ATG5, TBPL1, NLK, IL1R1, RBMS1, PROS1, MAP3K4, ABCC1, SIPA1L2, FAM168A, CELSR1, PACSIN2, RAD54B, RUNX2, PEX14, GPR3, NSD3, PHLDB2, SMAD2, PPP2R5D, CNOT6L, ABLIM3, PLD1, PCBD1, PACRGL, SGMS2, ATL1, CPM, PPP1R12B, IQCE, FYCO1, QNG1, MKRN1, PLEKHA7, SYT16, CYB5B, PIP4K2A, FZD6, SLC44A3, SCEL, SMPD3, KLHL25, PYGL, ILDR2, DHX15, YWHAG, RIN3, ELF1, SGCE, IGFBP3, FJX1, GNPNAT1, RRP12, CEBPD, RAB27B, NKX1-2, ACVR1, GCNT2, TBC1D14, CDKAL1, SAE1, NT5E, MCUB, AP4S1, COL8A1, PDLIM5, MTMR12, GMDS, HNRNPD, ETV4, MAN2A1, KIF2C, OSBPL6, TFDP2, FBXO22, DNAJC15, XCL1, ZFAND6, APEH, CDK13, GGCT, AKAP13, ARFGAP2, SCMH1, CD58, SETD3, PDLIM1, VAMP5, SOCS7, MARK1, MYO5A, PTK2, ZMYND11, PORCN, DZIP1L, ME3, IRF8, PELO, LMOD3, PHTF1, SLC23A2, DLD, MYL12B, MAP3K20, ELP3, C1orf216, DOCK5, TNFSF8, PPP2CB, IFNK, PCDH1, SWAP70, TAB2, LOXL2, CARD11, NEK7, SRSF5, ST3GAL1, ERP27, METAP1D, MPPE1, KCNMB4, NPC1, ALDH3B2, MTR, AXIN1, FAM76A, BCL10, PGM1, WDFY2, RASAL2, PODXL, HACE1, ZMYM4, VPS37C, MRPL16, OAZ2, MRPS28, KCNS1, CLTC, LRBA, PTPN23, EPS8, MGLL, STK33, BCL11A, FOXQ1, GCNT1, SSR1, COP1, COMMD9, MEF2A, RIMS3, CDCA7, INSIG2, ARFGEF1, HOMER1, GRK2, MBP, MYLK2, AFAP1L2, TMEM64, RSL24D1, CAST, CAVIN4, PLEKHG3, POLR3B, RPSA2, C1orf74, ACSS2, CUL3, ARHGEF37, SPNS2, TMED3, APBB3, BRD1, ZNF441, PICALM, N4BP3, TEF, HOMER3, MBTPS2, NUDT19, GSTCD, DKK2, TPM1, RFX3, UCP3, HSPA4, OSBPL5, CTIF, CAPN2, BCR, ASB13, TMEM45A, NMNAT2, DST, PTPRJ, ALOX5, MRPS11, PERP, POLR3K, PTTG2, CSF1, SLC37A2, SORBS1, MB21D2, MRPL46, ASPNAT, DIPK1A, SMARCA4, SLC46A2, HAO1, RHEB, PTPN9, TGFBR2, KCNIP2, TRAF3IP3, KIF27, SGK1, UGP2, CELF1, MRPL33, SOCS2, NKX2-5, SLC9A1, LIPG, ATL2, PICK1, ARPC2, SRPX2, HOXA1, AGPS, DAG1, SASH1, GSK3B, RIGI, MYO10, SREK1, GRAMD2B, UBE2E1, MED12L, EHD4, EMILIN2, CMTM6, HAS3, SLCO2A1, GNRH2, CDK5R1, CDYL, EGLN3, TNKS2, ZDHHC5, DCBLD1, LYSMD4, CCDC69, NCEH1, USP25, PTGER2, KLHL18, RNF8, CNNM4, TTI1, FZD5, ZHX1, RELL1, HMGCR, STEAP1B, PRKCI, ZNF133, ATXN7, SYTL2, HECTD1, PPARG, HS3ST1, SLC25A24, PALLD, SNAPIN, FNBP1, ANAPC7, PON2, USP34, SRGAP2, COMMD2, DIS3L2, CDC42, LHFPL7, NCAPH, SGMS1, SPTSSA, SBNO2, VOPP1, THRAP3, SFT2D2, ZCCHC7, MAGEB16, FGF1, LIMA1, MAL2, RBBP6, CDKN3, DOP1B, CCDC112, FGGY, MIA2, CENPK, RELCH, DHX57, KCNC4, KANK1, RAB9A, MYLK, TNFSF9, DCLRE1C, CUZD1, CA13, VSNL1, SS18L1, MSRA, MAGEF1, NUDCD1, MAPKBP1, TFAP4, HMG20A, DHODH, SUSD2, POFUT4, CIT, LRP11, CBX4, PDGFC, FOXO3, TENT5A, LMNA, SDCCAG8, RTKN2, FEZ2, NFKB2, GOLM2, TMEM45B, GNG4, PPP4R1, TCN1, UPF2, TAF1B, ZNF318, MBOAT1, FAM78A, RAB27A, UBR5, CCDC80, PLXND1, TIAM1, ZFHX3, MBTD1, LHX9, SLC7A6, RBFOX2, STXBP6, SLC4A7, MELK, PRAG1, TUBA1C, TMTC2, TM4SF1, SRPX, GARRE1, FAM120AOS, PRKAR1A, CTBP1, PJA1, STAC, CHST12, PRMT2IP, GFOD2, PHGDH, TRAF6, TSPAN2, KALRN, HAPSTR1, PSME4, TMCO4, SPRY1, DDAH1, MAP3K1, LAMC2, GOLPH3, EXOC1, GOLGA4, TBX3, CCDC88C, SVIL, SLC13A3, RAB14, NT5C2, ANKRD13C, ALPG, MBD4, ELOVL6, SERPINA1, MED27, EID2, IFI16, USP3, HERPUD2, PTPN3, NFIA, ITPRID2, SUSD1, HENMT1, UCK2, ACO2, DENND4C, RHOB, PEX13, SNRPC, TIAM2, TPK1, CAP1, PIK3C3, CNP, IL17RE, ROCK1, SRGN, KATNAL2, DUSP10, SLC15A1, CDS1, TACSTD2, SMS, GBF1, KIAA1217, BCAT2, CLMN, RYBP, AP1S2, ZNF148, LACC1, C11orf86, POPDC3, WNT9A, SPAG9, CPLANE1, MED16, HSPBAP1, RND3, GRPEL1, DBI, NAT2, ANKRA2, NRBF2, MYO1B, RPL22L1, CENPN, EGFR, EPM2A, ZNF438, ABCB9, UNC13B, LIFR, PIGM, TBC1D16, ST3GAL2, IRF2BP2, CBLB, BCAT1, SPPL3, PHLDA1, NUDCD3, DERL1, SH2D4A, DAB2, SCAMP5, CHD9, COMTD1, COQ2, GLIS3, FGFR2, KREMEN2, ACOXL, E2F7, VSX1, HNMT, GRK5, HLA-G, PDE4B, ACOT4, DNAJC25, PFDN1, UBAC2, HERC1, TMED10, SYT8, TRPC1, FDX1, UQCRC1, H3-5, PLEKHG6, REPS1, NAV2, TMCC1, PRDM4, PFDN4, MRPS18A, IL1R2, EML4, RNF24, STON2, CPPED1, TMEM214, GOPC, LNX2, NAA30, SLC11A2, SPRED2, GGA1, TFG, CRKL, NR6A1, ATXN7L1, MTHFD2L, SYVN1, HECTD2, CLN8, NEU3, KREMEN1, HNRNPL, TOP1, FZD4, PDE4D, LPIN2, SYT1, DRC10, RNF144B, LBR, DKK1, LEO1, ZHX3, ACVR2B, DDX1, HPSE, GPX1, LSM10, CERT1, ARK2N, WDR4, XDH, CCL28, AGPAT3, CASZ1, KRTCAP3, SLC35F2, HGSNAT, TSG101, OTUD3, APC, MMD, RBM47, WWP2, LTA4H, ZNF700, NAV1, SLC35E1, SMNDC1, LRRC41, PGLS, C5AR1, TSPYL4, DAB2IP, FBXO28, ARHGEF7, LIMK2, GALNT3, MTHFD1L, SMG6, CLDN12, MTUS1, CPD, MAMDC2, STAT1, KLF12, TGFBI, PLEKHM3, SPIRE1, C19orf44, TBCE, ACYP2, KIAA1755, ARHGEF10L, SLC15A3, OSBPL9, WTAP, RPLP1, RERE, MTMR2, CDH26, SNAP29, NCK2, CARD9, KIFC1, C1orf159, CABLES1, PARVA, INAVA, RFFL, BCAR3, TRIB3, E2F8, LCLAT1, BAIAP2L1, SEMA3C, PRKCA, MRPS23, PRTG, MACF1, RPL32, TMCC3, FRS2, TTLL4, GRHL1, PPP2R3A, ULBP3, ANAPC16, FZD8, NIPSNAP3B, OSBPL3, IL1RAP, DENND1B, LYN, MDH2, GLCE, OTUD7B, ZSWIM6, MYSM1, FBLN1, DDIT4, PAM, ARHGAP18, STK24, EGLN1, MAPKAP1, SIAH1, PHF21A, TTC39C, TMPRSS11E, EXOSC9, TIPE3, COPS8, EIF3J, PEF1, TTC33, TCF7L2, STOX2, ECHDC1, TWSG1, GATA6, ANXA6, NDST1, LIMK1, AP4E1, NUDT21, ANXA1, CD44, CTSC, IQSEC1, PXK, TMEM39B, WDR19, HTATIP2, IRS2, TLK1, EZH2, MFSD2A, HEBP2, PRRC2C, PANK1, COLEC10, QSOX1, IFT80, CCDC66, TET2, NFKB1, PTPRE, QSER1, SMAD6, AGA, DNMT3B, CYTH3, ITGA6, PRKCH, PPARD, IFIH1, MORC3, NEDD4L, ITGA2, SLC25A12, NAP1L4, COPZ1, CPLANE2, LAMA3, CHST11, RNF141, AP3B1, COL1A2, STK17B, SLC2A8, TSPAN13, PHEX, ARHGAP42, UBE4B, FAM241A, ATIC, KRT81, RASSF10, PRICKLE1, DYRK2, DOCK2, LAPTM4B, KIF4B, TGOLN2, LMO1, WDR26, TMC5, CASP9, SCLY, PEBP1, ACTN2, FBXO34, AGFG1, PLCG2, TRIM8, TRAF5, LRP5, SHISA9, TGIF1, TNFRSF10B, RNF181, ARHGAP29, BPGM, XBP1, IFNAR2, NCOA2, ARHGEF3, ATP1A1, CSRNP1, TTC3, MPHOSPH6, CLIC4, SH2D1B, TLE5, SORL1, NUP35, CTR9, CTBP2, STC1, ZYG11B, IFT52, EARS2, RAB18, GFOD1, CRISPLD2, TNFRSF10D, RARB, NDUFV2, SHB, IPMK, PRICKLE2, CD55, TATDN1, PLSCR1, CDK6, ADCK1, PRPF40B, ZCCHC24, ITGAV, GALNT7, RREB1, ZFAT, NFIL3, KDM2A, TRERF1, MGAT5, DEPDC5, LGALSL, LYPLA1, ODAPH, SPTLC2, ATP6V1G1, AKNA, MAGI3, IST1, PEAK1, PI4KA, FRMD3, NUP93, WASL, PDK3, NCOA3, BAZ2B, PKP4, SH3KBP1, WNT3A, ZNF644, SNX9, GNE, RAPGEF1, TMEM106B, TTC9, RASSF3, PRKACB, SEC31A, FOXP1, RANBP9, YPEL2, AIFM3, NRP1, MTF1, MAPK6, LCOR, NTN1, LRRC7, BAG3, LCA5, C3orf80, CUEDC1, IFIT3, NMT2, KLF13, MET, EDC3, RBM38, PTGFRN, EDN1, TTC13, NLRC5, FZD1, LIF, VPS37B, HIPK3, BCKDHB, RTN4IP1, PPP1R14C, STEAP4, SUFU, RAB12, TK2, PRDM15, ATP8B1, PPP2R2A, KLF10, HACL2, MED4, TAGAP, PIGV, DDX11, ATF7IP, B3GALT5, PDGFB, GGA3, TP53BP2, TLR5, DCAF5, TRIM14, SUCLG1, AMZ2, ITGB1BP1, MED18, CS, SIK1, RAB20, THSD1, STN1, KIF13A, RABGAP1L, GALNT2, PCSK6, ARRDC4, TNS3, PAX8, PDE4DIP, GPR176, SETD2, UGT8, COBL, ZBTB24, ZNF860, CXADR, RSRC1, TBX19, RBMS3, MAX, OSBPL11, DGCR2, PPP1R2, PTGES3, ERI3, TMEM117, ZMYND8, PIWIL4, PECR, BMERB1, SH3TC2, TTN, CNN3, CSNK2A1, SIRPB2, LIMD1, CBR4, RC3H1, GABBR1, KHDRBS3, CCNI, NSFL1C, MITF, PSG5, ABR, THADA, UIMC1, PHC2, KRT75, CCNG2, NFE2L3, CAV2, TJP2, GLTP, QTMAN, JDP2, CCDC12, UBASH3B, MTHFS, MAP3K13, FHOD3, ATXN1, CKS2, PRORP, ROR1, DTL, SPATA13, DERA, USP47, NEDD9, SLC25A45, NOTCH2, HIVEP1, RPS6KA2, NOC3L, CD47, LIMS1, MAPK1, MAML3, DKK4, OXR1, JMJD1C, ZC3H12C, RBMS2, CTNNB1, TJP1, ANXA2, TBC1D2B, MICAL2, CCDC34, TBC1D5, FOS, MCTP2, TRAK1, MACIR, ERAP1, RAB11FIP4, XPO6, CXCL6, RAPGEF4, KLF5, GCLC, TFAM, PKP1, HMGA2, IL18, TUT7, ABRAXAS2, KLF2, STRAP, SNX10, TESK1, CLEC3B, VASP, NCOR2, CYB5D2, CLEC16A, CCNL1, BRD7, TRIM59, NR3C1, LRCH1, ZNF777, FOXN2, MACC1, H1-0, PLK2, ATP5PF, SRP9, PIK3C2A, METTL21A, DSG2, ETV6, ARRB1, PBX3, RAPH1, AP1B1, UCP2, TLR10, ERI2, SH2B3, ARHGAP31, CASP14, B4GALT5, NEK6, ZBTB7C, TMEM186, ABLIM1, GREB1L, KIF5B, MAPK13, SLC4A4, C1orf226, TCF20, MEGF9, UBP1, MTAP, PIK3CB, MYEOV, ZNRF2, SPATS2L, VDAC1, CXCL5, LRP6, LMBRD1, SERTAD2, FNDC3A, RCAN1, APOO, SLC2A10, RBKS, SORD, BANK1, GNA12, SHLD1, PDZD2, SH3BP5, XPNPEP1, ARFIP1, ZNF697, ZNF586, ZNF85, STEAP1, EXD2, SLMAP, CAMTA1, IGIP, EPB41L4B, PDIK1L, ENOSF1, MID2, ZFP36L2, PAX9, STK38, CDV3, CADM1, CDH3, APP, LY96, ZNF846, USP6NL, COTL1, MND1, CDC50A, ALKBH8, SEMA4D, PRR5L, LRRC20, FMN1, GORASP2, PDE8A, CREG1, EFR3A, RPS6KC1, ELF4, CTNNBL1, ZC3HAV1, SNAI2, PSMG4, DAPP1, RASA2, GIN1, KLF6, NAB1, MSH6, KSR1, ADAM28, CNBP, CDK5RAP3, ZNF589, CCNY, RASEF, ATP5F1B, COG3, CALM2, PKN2, TMSB10, HDAC9, CEP152, STK31, ZNF532, CELSR2, PSD3, MAEA, SPECC1, PTPRC, SH3PXD2A, MRTFA, KCNS2, WNK1, DENND2D, DIP2B, ABTB2, RFTN1, THBS1, RUNX1, LRRFIP2, ZNF195, AKIRIN2, GPD2, USP54, IDS, POMZP3, POU2F1, TNFRSF10A, NTN4, RNF185, TNKS, CLDN23, CC2D2A, RFK, PRSS12, ARHGAP32, AMOT, HOMER2, TWIST1, BTF3, KIF13B, HHAT, LYST, CITED2, PPP2R1B, ROS1, DENND2B, TRMT11, TNFRSF11B, RAB2A, SLC2A13, AKTIP, SLC12A8, KCTD21, PSTPIP2, SPTLC3, ADCY9, NDUFB7, MAPKAPK2, ZNHIT6, GJA5, PKIG, THEM4, RPL15, RAP1A, SCG2, RARS1, DLAT, CDC42SE2, SH3D19, H2BC11, AEBP2, POLD3, CCND3, SEMA4B, TC2N, DDX24, BCAS4, ADK, SH3BP4, EYA3, EIF2B2, STK4, WWTR1, RAB11A
